Paper: PMC13814389
Gene lists read by software from the paper's tables and supplementary files (Rummagene). Names were converted to human gene symbols, whatever the organism studied; row order is not kept.

Column: elife-109043-fig6-data1.xlsx-Figure_6B-Figure_6B; elife-109043-fig6-data1.xlsx-Figure_6B-Unnamed_7
Genes (10): F8, F10, F7, F11, F9, F12, F2, ATP5PF, F3, F5
